Paper: PMC11014634
Source: Rummagene, which extracts columns of genes from supplementary tables. Genes are given as human symbols even where the study used another organism, and not in the table's order.

Column: media-1.pdf-15-Unnamed_2
Genes (51): RAB21 RAB27A RAB27B RAB31 RAB32 RAB33A RAB33B RAB35 RAB38 RAB39A RAB39B RAB3A RAB3GAP1 RAB3GAP2 RAB3IL1 RAB3IP RAB4A RAB5A RAB5B RAB5C RAB6A RAB6B RAB7A RAB7B RAB8A RAB8B RAB9A RABEP1 RABGAP1 RABGEF1 RGP1 RIC1 RIN1 RIN2 RIN3 RINL SBF1 SBF2 SYTL1 TBC1D10A TBC1D10B TBC1D10C TBC1D13 TBC1D14 TBC1D15 TBC1D16 TBC1D17 TBC1D2 TBC1D20 TBC1D24 TBC1D25

Column: media-1.pdf-15-RAB1A
Genes (52): RAB1B RAB21 RAB27A RAB27B RAB31 RAB32 RAB33A RAB33B RAB35 RAB38 RAB39A RAB39B RAB3A RAB3GAP1 RAB3GAP2 RAB3IL1 RAB3IP RAB4A RAB5A RAB5B RAB5C RAB6A RAB6B RAB7A RAB7B RAB8A RAB8B RAB9A RABEP1 RABGAP1 RABGEF1 RGP1 RIC1 RIN1 RIN2 RIN3 RINL SBF1 SBF2 SYTL1 TBC1D10A TBC1D10B TBC1D10C TBC1D13 TBC1D14 TBC1D15 TBC1D16 TBC1D17 TBC1D2 TBC1D20 TBC1D24 TBC1D25

Column: media-1.pdf-16-Unnamed_2
Genes (18): TRAPPC1 TRAPPC10 TRAPPC11 TRAPPC12 TRAPPC13 TRAPPC2 TRAPPC2L TRAPPC3 TRAPPC4 TRAPPC5 TRAPPC6A TRAPPC6B TRAPPC8 TRAPPC9 TSC1 TSC2 ULK1 YWHAE

Column: media-1.pdf-16-TBC1D3
Genes (19): TBC1D7 TRAPPC1 TRAPPC10 TRAPPC11 TRAPPC12 TRAPPC13 TRAPPC2 TRAPPC2L TRAPPC3 TRAPPC4 TRAPPC5 TRAPPC6A TRAPPC6B TRAPPC8 TRAPPC9 TSC1 TSC2 ULK1 YWHAE
